Paper: PMC7641192
Gene lists read by software from the paper's tables and supplementary files (Rummagene). Names were converted to human gene symbols, whatever the organism studied; row order is not kept.

Column: 41598_2020_75998_MOESM2_ESM.xlsx-Table_S1-List_of_primer_sets_used_for_quantitative_PCR
Caption: expression analysis was based on delta-delta method36,37. The primers used are described in Table **S1**  Supplementary Information 2
Genes (14): MMP9, HPRT1, IL6, CA4, IFNG, GAPDH, SPI1, CA6, VDR, P2RX4, RPL17, RPS19, TNFRSF11B, PLCB4

Column: 41598_2020_75998_MOESM3_ESM.xlsx-Table_S2_DE_genes-Unnamed_1
Caption: (Table 2). All expressed genes and significantly differentially expressed genes are listed in Table **S2**  Supplementary Information 3
Genes (1436): FMNL1, PRADC1, CRYAB, LPO, MOV10L1, CLDN4, PLTP, ANO7, ATP1A2, CIDEC, PVALB, DEPDC1, ZG16B, ST6GALNAC1, CERCAM, CUBN, SCGB3A2, MSI1, DDB2, ART1, MYOM2, STAP1, RBP2, SORBS1, LMF1, CLDN10, TGFB2, DTNBP1, LRRC2, VSIG8, VSIG4, FAM227A, WDR47, WNT10A, PTP4A3, NCF4, CDH15, HDHD5, COX6A2, NEB, ADAMTSL4, EEF1A2, MAP7, DES, PLB1, DOK7, ARHGAP30, TRPM7, ACTN2, DUSP26, EGR3, ELAPOR1, EIF5A2, RAB38, SLC60A1, ABCA8, HRC, SLC9A2, TMA16, DDI2, MT-ND6, ATP1B1, ANKDD1B, ARL11, PRKCQ, TAFA4, MYO7B, STMN4, SMYD1, FHAD1, BMP7, SLC25A12, LGI2, FBP2, CILP2, TFF1, ESR1, GOT2, AOC1, CHST4, SLC4A10, PGAP6, SMTNL1, NXPH1, KCNC4, CPXM1, LRRC38, NMNAT2, ATP2C2, DR1, RGS5, CYBB, SPMIP11, PTGES2, APBB1IP, MELK, CAVIN4, CHRNB4, FILIP1, NDUFS7, TECTB, AQP4, SLC23A2, TSPAN1, LIPN, GATA3, ATP1A4, SLC44A5, CLTCL1, CFAP73, PRSS12, KCTD9, PGM5, KIF18A, PHOSPHO1, DNAJA4, RGS14, HAO1, KLHL40, LCT, ACTG2, NANS, RPL3L, CCNB2, AGTR1, PIANP, AACS, ATP1B4, MYDGF, GMDS, FITM1, RRAGD, CCDC8, TSPAN8, PNPLA2, FAM135A, ALX1, ADCY8, MPZL2, LSMEM2, KCNN2, TMPRSS11A, RYR3, LRRC39, CLEC2D, PI16, RBP5, MLC1, CASQ1, SALL1, PSPH, AKNA, SEMA3D, ENTPD3, NRBP2, MYO1F, ITGA11, TCIM, PDZK1IP1, ASB15, MELTF, GDPD5, MFSD12, NR4A3, HADHB, TCAP, G0S2, COQ8A, IP6K3, TFAP2B, MAP2, SLC22A3, NCAPG2, PON1, CA14, ANKRD1, ANKRD23, SLITRK2, TMEM119, DOP1B, TMEM143, CDC20, MYO1D, ACO2, ACKR2, TMEM132E, PADI2, CD52, FXYD5, LIMD2, CACHD1, C10orf90, PSTPIP2, ST6GAL2, SH2D3A, KIF2C, BRINP1, RHAG, PRSS8, LDLRAD1, PIK3CG, SYT10, PRKAB2, PPM1E, HHATL, TBC1D30, VNN1, GIMAP1, SMAD3, CILP, RARRES2, FOXI1, PPARGC1A, SEMA3E, MPEG1, LRRC3B, RAPSN, CCDC13, HNMT, TNNT1, PHKG1, QSOX1, ASB12, HAPLN3, GLI3, DSN1, SLC44A4, PDE4D, CCN4, NOP16, PLAT, KCNIP4, PLIN4, NRP2, PPP1R3C, SYTL2, CFL2, CRISP2, ARHGAP10, MAD2L1, P4HA3, ECI1, SMCO1, DUSP29, CUEDC1, SNTA1, ANXA9, PDIA4, ASB11, TNFRSF17, RAB11FIP1, IVD, PDGFRL, SLC25A34, SUOX, LRRC25, FSD2, MASTL, HSPB3, TIMP4, MPP4, SMC2, C10orf71, ALDH1L1, NHERF2, LY9, PDLIM3, PPM1J, TBC1D16, ELAPOR2, PIGR, KLB, ART4, ACSL1, MMP1, ABRACL, MAGOH, E2F7, NEURL1, CP, BPIFB1, PROM1, OLFML3, GSTO2, SPEG, NCKAP1L, TNFRSF11B, MEIS1, PAX3, HDC, ASGR1, SLN, CTSZ, TP53I11, MEPE, MYH3, MAPK12, DOCK3, TOX2, MMP20, COLEC10, TMEM38A, CYTIP, ACACB, NWD2, FCER2, COL4A5, KCNK2, SYNPO2, POPDC2, PLA2G4F, SLC12A2, LMOD3, SERPINA1, CD53, P3H2, FRMD3, SH3BGR, CIDEA, TMIE, PLD4, NR4A1, SERP1, OTUD6B, MYOT, B4GALT6, CCDC69, FAT4, BTG2, LRPAP1, UROS, UPK3A, PHLDA1, DPYSL3, RTN2, PAIP2B, MYH2, DUSP4, SLC31A2, VEGFB, CORO2A, PANK1, SYNM, GNA14, RAC2, MYORG, TRPT1, FAM81A, PM20D2, LRRC20, ARHGEF37, TCEAL7, GPD1L, PTPN7, MYL2, CD1E, COL8A2, PROX1, ENDOG, ITPRIPL1, MYOG, LRAT, THEMIS2, SLC34A2, GNAI1, EPB41L3, TXLNB, LAT2, BCAN, CFD, NEURL3, SYNGR2, LIMCH1, AKAP6, CDCA2, ADGRE2, BCKDK, TNNC2, ETV1, PLEKHF1, LYPD1, IDH2, AQP6, CHAD, GOLT1A, CRIP3, IL36R, B3GNT3, MPI, CLEC3B, TRIM63, NDUFS8, GAS2, CCDC73, NDUFV1, HOXD10, CD1B, IZUMO2, IL21R, GPD1, PDE4C, TOP2A, OCSTAMP, PHKA1, SLCO1A2, BCAS1, OTOA, POLE2, PDIA5, PDXDC1, CMBL, ABCD2, SLC38A3, TUBA1C, SEMA5A, HEMGN, MIF4GD, B4GALT3, KCNN1, HYAL4, CXCR5, TIAM1, MYOM1, CHRM3, ESCO2, MTUS1, COL24A1, NCALD, ABCA13, NEBL, CGREF1, NPDC1, NOL3, CCR10, CHN2, KIF19, ACAN, DRC12, IGF1, PPP1R1B, SPP2, RCBTB1, CACNG5, ACTN3, ANLN, TNFSF13, CDKN2C, TCEA3, LPL, ME2, ARL3, ADAM22, NCF1, LMOD1, KIF14, TNNT3, ANPEP, STAB1, PCGF6, BAG1, ITGAX, ASIC1, FAM3B, IBSP, GBGT1, ETNPPL, BUB1, INSYN2B, APCDD1, ART5, CDH2, LRRC14B, CPT1B, TMEM171, UBE2C, SELENBP1, SLC7A4, ARFGEF3, PTPN22, CDK1, SOSTDC1, CBR3, SVOP, ZBTB18, SHISA4, SASH3, NSUN7, ECM2, PLIN5, CRACR2B, LEPR, CDC42EP2, ARHGEF38, CKMT2, GOT1, PDE4A, KIF11, PGBD5, ANXA6, CABS1, CENPN, TAS1R1, TBC1D10C, TRMT9B, CADPS2, SNRPD1, RABAC1, CENPQ, ADCY2, SDHB, TMEM25, NUF2, LIPM, MYL11, MYH7, PLPP7, CHRNB3, FCMR, LDHD, ATP1A3, NDUFS2, PSCA, LYZ, GJB1, MSX2, NLRP13, GYS1, CMTM8, PIK3CD, LRRN4CL, HSD11B1, TREM2, STAC3, CD163, SSX2IP, SLC16A14, PLCB4, SLC2A4, MYF5, CCDC116, IGFN1, ACTA1, COL26A1, AP3M2, IFITM5, AMIGO3, SLC36A2, UBL4A, ADPRHL1, SFRP2, NEUROG2, ABCA6, UCHL1, FERMT3, SACK1E, ADRA1A, GMPR, GALNT5, MGAT4A, C1QC, HOXA4, SLC16A13, FABP7, RASGRP3, P2RX2, RARRES1, PLCL2, CMYA5, SLC16A7, KLHL30, TMPRSS11D, CCDC9B, TMOD1, WDR75, TSPAN13, SYT17, CACNA1S, TRIM72, CRLF2, ADHFE1, ACTC1, PTX3, FSD1, XIRP2, GFRA1, HECW1, NRROS, GDF6, GPR149, SIPA1, LRIT1, APOBEC2, STK39, CENPK, DKK3, PGAP4, NODAL, CECR2, ADAMTS16, SNTB1, SH2D4A, CIMIP2B, PTPRC, TLE1, DCAF6, LRRC7, PTPRZ1, CDNF, ANGPT4, ANK1, WFDC2, WNK2, SLC6A4, KRT23, CHRM1, KCNJ4, ABCC8, CENPF, GALE, COLEC12, CCNE2, EDARADD, PTGER4, PPP1R27, TSPAN4, VIPR2, LPIN1, RASGRP4, SUSD2, EXO1, SERPINA11, VPREB3, DENND5B, TTK, PDCD1, ACADSB, SEL1L3, GADD45G, FEM1A, B3GNT6, ADM2, RHPN2, TPD52L1, NHS, TMEM163, ARHGEF4, NEXN, OLFM1, SLC25A11, FAM78A, MAPK4, MAP1B, SYNPO2L, HMGN5, MEFV, COL13A1, SLC37A2, VEPH1, THBS2, CREB3L1, PINK1, MCM6, AMOT, GNGT1, CCNB1, PDE3B, CD27, NNAT, CENPE, MYOZ3, PRKAA2, SLC24A2, CXXC5, CLDN7, SCD5, PGAM2, KIF15, CIITA, GRIN1, ITGB2, CD48, ALPK1, GAD1, TEX11, UTP20, FXYD1, PNOC, PRKAG3, TRIM45, PTER, ECSIT, PITX2, FECH, MSTN, BAG2, TGM2, GAA, C14orf180, RYR1, KLK8, PTGDS, SIX1, CYTH1, TMED3, CALCR, SORL1, PRRX1, CYSTM1, LPCAT2, OSTN, DIPK1A, ACADM, SPDEF, VAV1, TMEM263, FANCF, MYL1, BPIFB2, NXNL2, TYROBP, CORO6, PCNA, FAM107A, CD36, FHL1, GAS2L3, SLC16A11, LRP12, PLA2G5, CHKA, RBP1, GSTZ1, WDR36, KBTBD12, CNTNAP4, SPHKAP, CWH43, P3H1, MYL6B, TGFB3, NUP210, MYOZ1, PPP1R1A, HSPB6, SEC16A, TG, GCNT3, SLC25A25, TAC4, B3GNT7, GGT5, PRSS35, PBXIP1, SIGLEC15, ITGA1, CALML4, TNNC1, HYAL1, FOXA1, CHRND, TNFRSF11A, PHF10, SLC4A1, PFKM, ARPP21, MCRIP2, KCNJ13, SPNS2, BIN1, LMO4, PLXNA4, NRAP, MYO3A, SLC4A4, SDR16C5, CIP2A, SMPX, THBS1, S1PR3, PLCB1, SREBF1, ADGRB3, DHRS7C, INHBB, GPR183, LMOD2, BCAR3, TCN1, NUGGC, SEC16B, TUBB2A, GRAMD1C, ASB10, ASB4, NT5E, SLC26A4, KY, SHCBP1, OMD, ENO2, ASB14, ADSS1, HJURP, DDIAS, CD37, SEMA3C, ACKR4, SCARA3, ENO3, DLGAP5, FRMD4B, CCDC138, LRRC75B, KCNA2, HSH2D, APCDD1L, ACP5, MAL, SIAH3, CAV3, PYCR1, MAPKAPK2, TMC5, MYH13, SCN1B, MYF6, POSTN, VWA3B, TPM1, FGD3, BEST3, GSDMD, COL7A1, RSPO2, TFF2, FBLN5, BLM, MCOLN2, GPAT3, GCNT1, ACHE, FBLN1, COQ10A, TNNI2, GRIFIN, RGCC, PPDPFL, NINL, MYLK3, ATP5MC1, ARAP2, FABP3, CDHR1, PCDH17, PAQR9, COL4A3, MB, RHOB, JPH1, GPR87, SNRPN, FLNC, SLC15A2, DUOX1, CST6, CCDC68, KCNJ11, ITGAL, VCL, WIF1, DENND2D, SHROOM3, TRIM36, LBX1, MYPN, CLEC4G, SIDT1, DCK, RILP, PADI1, PGM1, TRIM54, FBP1, CCRL2, TECRL, PKN1, GPHA2, VAT1L, MYLK2, FAM78B, CHCHD10, CSRP2, HMCN2, TFF3, MYOZ2, EYA4, ADAP1, RCN1, NEU2, BLK, COL10A1, SPTB, RBM20, SBK3, LRIG3, BCAR1, SMC4, NDN, SLC27A2, C1QB, PKDREJ, HENMT1, CACNG4, CDC42EP3, TOB1, MND1, TWF2, C12orf56, MANSC4, VSNL1, C1QTNF6, RPH3A, LAMB4, ACAA2, CEP152, DMP1, FLVCR2, DBH, ATP13A5, TMEM94, MDH2, CAP2, SEMA6C, GALNT7, DOK3, CLXN, AFF3, CRAT, IL11RA, CRISPLD2, ITIH4, KLHL33, CPNE5, CES2, PHYHIP, EGFLAM, DUSP2, ATP2A2, CD84, RCSD1, FGFRL1, MLPH, NUSAP1, MTFP1, CENPI, ELF3, PIK3R5, PLXNC1, SPN, KCNJ3, CSGALNACT1, CCDC141, CLEC10A, ADSS2, FCGRT, SLC39A8, KIF23, KLK5, CPN2, GEN1, COL11A2, CREB3L4, LIFR, UCP3, MPHOSPH6, DERL3, WNT16, SACK1B, NKAPL, MYO5C, IL18, PHKB, ALDH1A1, RAB39B, ILDR1, SPC25, LAMA2, MFAP4, GPC3, SLC6A15, FEZF1, ABCA3, CARNS1, MYL3, AJUBA, MYBPC1, ALPK3, CYP46A1, DISC1, PON3, GADL1, TMPRSS7, PBK, AK1, ARHGAP45, F2, KCNIP2, PLIN1, F5, JAK3, SCAND1, LRIG1, ETFRF1, TTLL8, DYRK1B, TMEM182, ALAS1, C16orf89, ANKRD2, INSL3, PDK2, RILPL1, PLEKHA1, CHRNG, ACADS, RFTN1, RFC3, STK32C, MEF2C, VCAN, ZNF234, CES3, CDH16, XIRP1, KNTC1, ADA, ABLIM2, FAM114A1, GOLM1, COL28A1, BBOX1, KCNK15, NRCAM, GALNT6, ITGAM, RAP1GAP, DOK5, RERG, TNNI1, OTOP1, MUC13, S1PR4, RBM24, ITGA7, EDIL3, TRUB1, SYPL2, LRRC15, BHLHA15, MFAP5, S100A1, CCR7, NFAM1, BPGM, KCNJ9, TXNRD3, P2RX6, ANO5, C5orf46, GLRX, PLXNA3, CKAP2L, CPA3, FRZB, NDC80, CENPU, SLC43A1, SFRP4, SEMA4D, ST8SIA1, CLEC11A, HMMR, GXYLT2, MUC5B, ENPP1, COX7A1, WWC1, CDC25C, NFIX, TRIM55, ACADL, ALDH6A1, DNAJC12, GALNT12, TDRD9, CHPF, RBBP8, CYFIP2, SLC38A10, TAGAP, CEL, TMPRSS2, KRT9, C19orf47, MYOD1, ABRA, ZNF106, EGF, ATP2A3, NUDT15, METTL27, SIGLEC1, CACNG1, CHRNB1, FGF7, JSRP1, TLR8, TNN, FHL3, KCNN4, KIF1B, THEM5, EZH2, TPM2, ARL5C, ABCC9, CCR3, TH, CKB, CPNE8, TGFB1, TMEM52, NNT, GPSM3, RHOV, KDELR3, ADAM9, FAP, SCN4B, ADGRA2, COBL, DCUN1D2, PGR, PROB1, GMPPB, BLOC1S2, ACOX2, MYO19, PPP1R16B, C1QA, ADGRE1, SLC16A3, GPT, IQGAP2, PLN, CHPT1, FAM20C, RRM2, CRTAC1, GFPT1, FHOD1, TBX15, TMEM145, BHMT, DEGS2, RALGAPA2, CLEC4F, P2RX4, PHACTR3, CACNB1, CYTH4, IGSF5, PAPPA2, COMP, CCDC160, RAB26, LMAN1L, C6orf58, FKBP10, SLC22A23, GMNN, ABCC11, KLHL38, SCUBE3, RACGAP1, PRC1, PPP1R3A, CA3, ASB2, SYNC, MYOM3, CD79B, RASGRF1, CHAC1, ECT2, HHIP, CRACR2A, ICA1, PYGM, LGR6, NDC1, HPGD, SMARCAD1, NES, CD248, MS4A2, ALPK2, CD200, TMOD4, BTG3, SERPINF1, BTK, ART3, LUM, LSP1, HID1, GDF5, ATAD2, LAPTM5, ROBO1, MNMIP1, RASSF4, KLHL34, LCP2, HSPB7, PAX5, NTNG2, SYT12, PCDH1, SEMA5B, SPI1, ATP2A1, RASGRP1, PLBD2, SRL, CCK, RET, CLEC3A, TMC8, HOGA1, CLCA2, MSX1, CHGB, HEPACAM, MRPL12, FBXO40, CHRNA1, DMPK, KBTBD13, PRRX2, CD38, CASQ2, CLCN4, KPNA2, TLX1, SMIM1, PTH1R, CNN1, CPZ, RIMS4, SOX10, KLF15, RBFOX1, CACNA1D, SGO2, PRF1, PIK3AP1, USP50, HELLS, FLAD1, ERN2, NDRG2, SGCG, AHSP, CFAP53, COQ9, SUCLA2, CORO1A, TICRR, ACYP2, PARVB, TTR, SLC17A9, MYH8, SCNN1A, CA6, HJV, JCHAIN, PIK3C2B, CKM, PIGA, RHOU, ODAM, FOXA3, MMP9, ARPC1B, MIS18BP1, CHEK1, CA4, PSTPIP1, SOX9, HIGD1B, MCM9, TPM3, SEC11C, ARX, TRAK1, CAMK2B, LRFN5, SSBP2, DMXL2, ASB16, SCN4A, AQP2, CSF1R, SLC35G1, HAT1, CTHRC1, NKX2-5, ATAD5, C5, NEK2, VDAC3, NDUFB7, COPZ2, PPM1H, PKIA, SERTAD4, TENT5A, CNTN6, FAM169A, SULF2, CRYL1, AZGP1, ZNF114, TMT1B, PCNX4, GAL3ST2, FANCD2, AGR2, FANCM, INSYN1, CAPN3, LMCD1, OLFML2B, GDE1, SNRPF, SLC25A4, CXCL12, OSR1, F13A1, ME3, ACADVL, LRP2, ASB5, SMTNL2, DYNC1I1, NT5DC2, TYMS, COL6A6, CHPF2, GSDME, ENPEP, BCO1, ADAMTS2, TIMP2, NINJ2, CCDC181, FNDC3B, TPX2, MCM4, PAPLN, COL6A3, NEURL2, KIF5A, GAMT, EYA1, PFKFB1, LTB, MMP19, UNC45B, TMEM117, FGD2, HM13, DLK1, ELFN2, SMARCD3, CYBA, SMOC1, KEL, NCF2, SLC14A1, DNAJB5, MYBPC2, RRAD, KLHL31, CENPH, PGK2, TMPRSS9, ITPKB, CLDN2, KAZALD1, VCAM1, NME9, NCAPG, ATRNL1, SGMS2, HAND2, SERPINB13, YIPF7, NDUFS3, SEC14L4, TAC1, RORC, CAMK2A, ASPM, ELANE, LCP1, MUC5AC, LRRC30, CPM, AURKB, BCL11A, NPL, LMNB1, RXRG, CLCN1, IRF8, COL5A1, KRT7, MLIP, ABCA9, LDB3, FMOD, MYADML2, RCAN2

Column: 41598_2020_Article_75998.nxml--Gene
Caption: common for all three comparisons, including 25 up-regulated genes and 2 down-regulated genes (Table **3**)  Common genes from all three comparisonsMUCIN7CHGBTECRLLBX1ATP1A3ETNPPLCLDN10FAM166BTLX1CHCHD10CES2KIF19KLK5
Genes (13): SMCO1, TMT1B, IVD, ARX, SOSTDC1, CA6, LDHD, CA4, PPP1R27, ATP2A2, GRB14, SLC9A2, HOXA4

Column: 41598_2020_Article_75998.nxml--Gene_1
Genes (12): CES2, KLK5, CHCHD10, CHGB, TLX1, ETNPPL, LBX1, CIMIP2B, ATP1A3, CLDN10, KIF19, TECRL
